Paper: PMC13482460
Source: Rummagene, which extracts columns of genes from supplementary tables. Genes are given as human symbols even where the study used another organism, and not in the table's order.

Column: SC-OLF-D6SC04605C-s001.pdf-8-Producta; SC-017-D6SC04605C-s001.pdf-8-Producta
Genes (5): MAB21L3, DIO2, ACKR2, CENPX, UBA7
